Source: Rummagene, which extracts columns of genes from supplementary tables. Genes are given as human symbols even where the study used another organism, and not in the table's order.

Genes (10): C5, C4A, SUPT20H, C3, C12orf57, C7, PLAC8, C2, C6, C9
Column: foods-11-02015.nxml--Group
Caption: and power measured at constant voltage, to reach the target temperature are presented in **Table 2**  Changes in electrical values at target temperatures in pineapple core extraction in various ohmic heating conditionsC1C2C3C4C5C6C7C8C9C10C11C12C13C14C15C16

Paper: PMC9320328
